Gene lists read by software from the paper's tables and supplementary files (Rummagene). Names were converted to human gene symbols, whatever the organism studied; row order is not kept.

Genes (9): IL6 SRC VEGFA HSP90AA1 STAT3 CASP3 AKT1 EGFR ESR1
Column: mmc1.docx-2-Name
Caption: Multimedia component 1

Paper: PMC10034467
